Paper: PMC6549567
Source: Rummagene, which extracts columns of genes from supplementary tables. Genes are given as human symbols even where the study used another organism, and not in the table's order.

Column: MCS003764Mcc.nxml--Gene
Caption: well as six functionally deleterious mutations, in IGF2R, PTPRD, PTEN, MEN1, RB1, and TP53 (**Table 3**)  Filtered variants of interestIGF2RPTPRDPTENMEN1RB1TP53MSH2MLH1
Genes (8): PTEN MLH1 MEN1 IGF2R PTPRD TP53 MSH2 RB1
